Paper: PMC13598689
Source: Rummagene, which extracts columns of genes from supplementary tables. Genes are given as human symbols even where the study used another organism, and not in the table's order.

Column: ADVS-9999-e77757-s001.docx-0-Antibody_IHC
Genes (12): GAPDH, SLC2A1, NANOG, LDHA, HMGA2, HK2, SOX2, POU5F1, PROM1, IGF2BP3, CD44, AARS1

Column: ADVS-9999-e77757-s001.docx-1-Gene
Genes (7): SOX2, NANOG, HMGA2, POU5F1, CD44, PROM1, IGF2BP3
